Source: Rummagene, which extracts columns of genes from supplementary tables. Genes are given as human symbols even where the study used another organism, and not in the table's order.

Genes (12): C1orf116 CCL20 CDH1 CXCL8 EDN1 EGR1 EPCAM FGFBP1 FOSB JUNB NR4A1 NR4A2
Column: bjc2013131a.nxml--Gene_symbol
Caption: for tumour progression, for example, EGR1, EPCaM, CCL20, FGFBP1, CDH1, FOSB and JUNB, see **Table 1**  Molecules identified by RIP-ChiP, fold change in miR-205 expressing cells compared with control cellsNR4A2EGR1NR4A1EPCAMCCL20C1orf116FGFBP1CDH1IL8EDN1FOSBJUNB

Paper: PMC3668465
